Paper: PMC4971310
Source: Rummagene, which extracts columns of genes from supplementary tables. Genes are given as human symbols even where the study used another organism, and not in the table's order.

Column: zef417.nxml--Abbreviation
Caption: have been directly or indirectly linked with SHOX and SHOX pathways (Figure 3B and **Table 1**)  SHOX Interacting Proteins, Cellular Targets, and Modulators of ActivityRABMP4FGF1HOXA9CSNK2A1SOX 5SOX6SOX9SHOX2NPPBFGFR3CTGFCDKN1ACDKN1BTP53RBL2CTSBROSRNS
Genes (17): BMP4, CCN2, CDKN1A, CDKN1B, CSNK2A1, CTSB, FAM20C, FGF1, FGFR3, HOXA9, NPPB, RBL2, ROS1, SHOX2, SOX6, SOX9, TP53
